Paper: PMC3264808
Gene lists read by software from the paper's tables and supplementary files (Rummagene). Names were converted to human gene symbols, whatever the organism studied; row order is not kept.

Column: v1.xml-Table_1-Category
Genes (39): ALYREF, ARIH1, CSAG3, CWC15, CXADR, CXCR4, DBR1, DEFB103B, FBXO33, FGFR3, GTF2F1, HNRNPCL1, HSPA2, ID2, IFRD1, JUP, KHDC1L, MBD3L2, MED26, MICU1, NECTIN3, PABPN1, PELI1, PRAMEF1, RRN3, SIAH1, SLC2A14, SLC34A2, SRRT, SRSF8, TFIP11, TPRX1, TRIM23, TRIM43, TRIM51, USP29, ZNF217, ZNHIT6, ZSCAN4

Column: v1.xml-Table_2-Gene_Family
Genes (15): FAM90A7, KHDC1L, MBD3L3, MBD3L5, PRAMEF17, PRAMEF2, PRAMEF20, RFPL2, RFPL3, RFPL4A, RFPL4B, TRIM48, TRIM49, TRIM64, ZSCAN5B

Column: v1.xml-Table_2-Members
Genes (7): FAM90A1, KHDC1, MBD3L2, PRAMEF1, RFPL1, TRIM43, ZSCAN4
